Gene lists read by software from the paper's tables and supplementary files (Rummagene). Names were converted to human gene symbols, whatever the organism studied; row order is not kept.

Genes (5): C6, C4A, C5, C3, C2
Column: nihms339092.nxml--Control_samples

Paper: PMC3341539
